Paper: PMC5217001
Gene lists read by software from the paper's tables and supplementary files (Rummagene). Names were converted to human gene symbols, whatever the organism studied; row order is not kept.

Column: oncotarget-07-48070-s003.xlsx-Sheet1-Symbol
Caption: −1 and HA1800-HHV6-GS expression > 0 between libraries are presented in Figure 1A and **Supplementary Table S2**
Genes (64): ACOT12, APOL1, B2M, BIRC3, BST2, C1R, C1S, CFB, CHI3L1, CMPK2, COXFA4L3, CTSS, CXCL16, DCN, DDX60, GBP4, HERC6, HFE, HLA-B, HLA-C, HLA-DQA1, HLA-F, ICAM1, IFI27, IFI30, IFI35, IFI44, IFI44L, IFI6, IFIH1, IFIT1, IFIT3, IFITM1, IFITM3, IL18BP, IL32, IRF7, ISG15, KCNA2, KCNJ10, LAMP3, LGALS9, LYZ, MMP7, MX1, NPTX1, OAS3, PARP12, PLAAT4, PLP1, PSMB9, PTX3, RGS16, RPE65, SECTM1, SERPINA1, SERPINA3, SERPINB7, SERPING1, SRGN, TNFAIP3, TYMP, UBA7, VCAM1

Column: oncotarget-07-48070-s002.xls-FDR_0_1-Symbol
Caption: genes, and 249 genes of FDR < 0.1 between different groups are displayed in **Supplementary Table S1**
Genes (240): ACAP1, ACOT12, ACP5, ADAMDEC1, ADGRE2, ALOX15B, ANO9, APOBR, APOD, APOL1, ARHGAP15, ARHGAP25, B2M, BATF2, BIRC3, BST2, BTK, C16orf54, C1QA, C1QB, C1QC, C1R, C1S, C1orf162, C2, C3, CARMIL2, CCL17, CCL22, CCR1, CCR5, CCR7, CD163, CD2, CD38, CD3D, CD3E, CD3G, CD4, CD48, CD5, CD52, CD53, CD7, CD84, CD86, CFB, CFP, CH25H, CHI3L1, CHI3L2, CLC, CLEC10A, CLEC5A, CMPK2, COXFA4L3, CPA3, CRTAC1, CSF2, CSF2RB, CST7, CSTA, CTLA4, CTSS, CTSW, CXCL1, CXCL10, CXCL11, CXCL13, CXCL16, CXCL2, CXCL3, CXCL5, CXCL6, CXCL8, CXCL9, DCN, DDX60, DENND1C, DHX58, DOK2, EPSTI1, FAM167A, FGD2, FGF9, FPR1, GBP4, GGT5, GIMAP1-GIMAP5, GIMAP6, GJA4, GMFG, GNA15, GNLY, GPR171, GZMB, HCK, HCLS1, HCST, HERC6, HFE, HK3, HLA-B, HLA-C, HLA-DQA1, HLA-DQA2, HLA-F, HNF1B, HPGDS, ICAM1, IFI27, IFI30, IFI35, IFI44, IFI44L, IFI6, IFIH1, IFIT1, IFIT3, IFITM1, IFITM3, IKZF1, IL10RA, IL18BP, IL2RA, IL2RB, IL2RG, IL32, IL34, IL9R, IRF4, IRF7, ISG15, ISG20, ITGAL, ITGAM, ITGAX, ITGB2, ITGB7, ITM2A, JAML, KCNA2, KCNJ10, KDM5D, KLRB1, LAMP3, LAPTM5, LCK, LCP2, LEKR1, LGALS9, LYZ, MAP4K1, MGP, MMP12, MMP13, MMP7, MMP9, MS4A1, MX1, MX2, MYO1G, NCF4, NCKAP1L, NKG7, NOD2, NPR1, NPTX1, OAS1, OAS2, OAS3, OASL, P2RY8, PARP12, PARVG, PIK3CG, PLAAT4, PLEK, PLP1, PNMT, PPP1R16B, PRF1, PRKCH, PSMB9, PTPN7, PTX3, RASAL1, RASAL3, RGS1, RGS16, RHOH, RPE65, RPS4Y1, RSAD2, RTP4, S100A9, S1PR4, SAA1, SAMSN1, SASH3, SECTM1, SELE, SERPINA1, SERPINA3, SERPINB2, SERPINB7, SERPING1, SFRP5, SIRPG, SLA, SLAMF6, SLAMF7, SLAMF8, SPI1, SPN, SRGN, STAB1, SYK, TAGAP, TMC8, TMEM176B, TNFAIP3, TNFRSF18, TNFRSF9, TNFSF13B, TPSAB1, TPSB2, TREM2, TYMP, TYROBP, UBA7, UBD, UNC13D, VAV1, VCAM1, VSIG4, WDFY4, XAF1, ZAP70, ZNF831
